Source: Rummagene, which extracts columns of genes from supplementary tables. Genes are given as human symbols even where the study used another organism, and not in the table's order.

Genes (5): EEF2 IHH MECP2 PECAM1 TUBG1
Column: ao4c03034_si_002.xlsx-Table_S3-Table_S3_The_primary_antibodies_used_in_immunohistochemistry

Genes (528): ABCB1 ACP5 ACTG1 ACVRL1 ADAM8 ADAMTS1 ADGRA2 ADGRG1 ADIPOR1 ADM ADM2 AGTRAP AHCY AKT2 AKT3 AKTIP ANGPTL4 ANKRD36B ANLN ANPEP AOC3 APEX1 APLN APOD APOLD1 AQP1 ARF1 ARHGAP24 ARHGEF17 ATAD2 ATF5 ATM ATOH8 ATP2B4 ATXN2 AURKA B4GALT1 BAIAP2L1 BAIAP2L2 BCL6 BIRC5 BMPR1B BOP1 C11orf58 CADM1 CADM4 CALCRL CALD1 CALR CAMP CAPN2 CAV1 CAV2 CAVIN1 CCBE1 CCDC134 CCN1 CCNA1 CCNB1 CCND1 CCNE1 CD14 CD2AP CD34 CD81 CDC6 CDCA5 CDCA7 CDH11 CDH13 CDK1 CDKN2A CDKN2B CDKN3 CEACAM1 CEP55 CEPT1 CHEK1 CIB1 CLDN11 CLDN4 CLDN5 CLIC4 CMC2 CNOT2 COL15A1 COL4A5 COL6A2 CP CPM CPQ CRBN CREB3L1 CREB3L4 CRYAB CSPG4 CXADR CXCL1 CXCL10 CXCL13 CXCL14 CXCL17 CXCL5 CXCL8 CXCR3 CXCR4 CYBB CYP1B1 CYP2D6 DACH1 DCN DDAH1 DDX47 DEPDC1 DEPTOR DHX36 DLC1 DLG4 DMD DNAJA1 DNAJB4 DNPH1 DSE DYNC2H1 E2F2 E2F7 E2F8 ECHS1 ECSCR ECT2 EDIL3 EDN2 EDNRA EEF2 EFNA1 EFNA3 EGFL7 EGLN2 EGLN3 EIF3I EIF4EBP1 EIF5A ELN ELOB EMCN EMILIN1 ENO1 ENPEP ENPP2 EPAS1 EPHA1 EPHA2 EPHB2 EPHB3 EPOR ERBB2 ESM1 ESPL1 ETV6 EXO1 EZH2 FAP FBXO11 FGF18 FGF2 FGF8 FGF9 FGFBP1 FGFRL1 FH FKBPL FLNA FLT4 FLVCR1 FN1 FOLH1 FOXC1 FOXM1 FOXP2 FOXQ1 FSCN1 FUT1 FZD4 FZD5 FZD8 GAB1 GABARAP GAL GAS6 GATA6 GCH1 GJB2 GNB3 GPNMB GPX1 GPX2 GREM1 GRN GSS GTF2I H2BC5 H3-3A H3C10 H3C4 H4C5 HAND2 HBB HDAC10 HDAC5 HDAC6 HDAC7 HDAC9 HERC2 HEXIM1 HGF HGS HHEX HIF1A HIF3A HIPK2 HK2 HLA-A HLA-B HLA-G HMGA2 HMOX1 HNRNPDL HOPX HOXB13 HOXB9 HS6ST1 HSPA1A HSPA4 HSPB6 HSPG2 HYAL1 ID1 IGFBP5 IHH IKBKE IKBKG IL18 IL1B ILK ISM1 ITGA1 ITGA5 ITGB1 ITGB1BP1 ITGB3 ITGB8 JAM3 JCAD JUP KCTD10 KDR KIF13B KIF14 KIF2C KLF2 KLF4 KLF5 KLF6 KLF8 KRT7 LAPTM4B LCP1 LEF1 LEPR LIMA1 LMAN2 LONP1 LPIN1 LRG1 LRP12 LRRK2 LTF LUC7L3 LUM MACC1 MACIR MAG MAP2K6 MAP3K3 MAPKAPK3 MARCKS MCAM MCM2 MDK MECP2 MEIS1 MEOX2 MET METTL3 MFGE8 MICAL2 MKNK1 MMP19 MMP23B MMP3 MMRN2 MPDZ MSI1 MYDGF MYL9 MYO10 NACC1 NAXE NBPF14 NCALD NDRG2 NECTIN4 NEIL1 NEK2 NEU1 NFATC4 NGFR NIBAN2 NOD1 NOTCH4 NPR1 NPR2 NPTN NR4A1 NR4A3 NRAS NRCAM NRP2 OGT OLFM4 OLFML3 OLR1 ORAI1 OSR1 OVOL2 P2RY1 PAQR3 PARVA PAWR PBX1 PCNA PDCD4 PDE5A PDGFRA PDGFRB PDLIM5 PDLIM7 PDPK1 PEBP1 PER1 PIK3C3 PIK3R3 PINK1 PKM PLAU PLAUR PLCG1 PLEK PLK1 PLPP1 PLXDC1 PLXND1 PNP PPP1R12A PRDX1 PRDX5 PRKX PRMT6 PROK2 PRSS1 PRSS23 PSMB5 PSMC4 PSMC6 PTGIS PTPRB PTPRM PYY QKI RAB15 RAB25 RAB3D RACGAP1 RAD51 RAMP1 RAP2B RAPGEF3 RAPGEF4 RASD1 RBM15 RBM38 RCAN2 RECK RHOJ RNASEH2B RNF31 ROBO4 RORA RPL13 RPL14 RPL18A RPL21 RPL22 RPL23 RPL27A RPL30 RPL31 RPL9 RPS10 RPS15A RPS24 RPS27 RPS27L RPS3A RSPO1 RSPO3 RUNX1 RUVBL2 RXFP1 S100A1 S100A16 S1PR1 SAFB2 SAT1 SDC4 SDHC SELE SEMA3E SEMA4A SEPTIN7 SERPINA1 SERPINF1 SETD7 SEZ6L2 SFRP1 SH2D2A SHB SHCBP1 SHH SIAH1 SIDT2 SKP1 SKP2 SLC16A3 SLC17A5 SLC52A3 SLIT3 SMAD1 SMAD4 SMN1 SMOC2 SNCA SNTB1 SOAT1 SOX17 SOX18 SP100 SPATA13 SPDEF SPINK5 SPON2 SQSTM1 STAB1 STARD13 STAT1 STK26 STOML2 STX6 SVIL SYK TALDO1 TARDBP TBC1D10A TBX2 TBX3 TCIM TEK TFCP2L1 TFF3 TGFA TGFBR2 THBS1 THBS2 THBS4 TIE1 TIPE2 TK1 TMPRSS2 TMSB10 TNF TNFAIP2 TNFAIP8 TNFRSF12A TNFSF12 TNNI3 TNS4 TOP1 TP53 TPI1 TPM1 TRAF4 TSKU TUBB TUBG1 TXNIP TYMP TYMS UBE2D3 UBE2V1 UBR5 UCP2 UGDH UHRF1 UNC5B USP15 VAV3 VCL VDR VEGFA VEGFD VSTM4 WNT11 WNT7A YARS2 ZC3H12A ZG16B ZNF410 ZYX
Column: ao4c03034_si_002.xlsx-Table_S4-Table_S4_Transcriptome_data_of_531_differentially_expressed_UCEC-related_genes_obtained_from_TCGA_cohort_and_GTEx_database

Genes (1515): AAMP ABCB1 ABCB7 ABCB8 ABCC8 ABL1 ABL2 ACE ACE2 ACKR3 ACP5 ACTG1 ACVR1 ACVR2B ACVRL1 ADA ADA2 ADAM12 ADAM15 ADAM8 ADAMTS1 ADAMTS9 ADGRA2 ADGRA3 ADGRB1 ADGRB2 ADGRB3 ADGRG1 ADGRG6 ADIPOR1 ADIPOR2 ADM ADM2 ADPRH ADRA2B ADTRP AGGF1 AGK AGO1 AGO2 AGPS AGRP AGT AGTR1 AGTRAP AHCY AIMP1 AIMP2 AKAP1 AKIRIN2 AKT1 AKT1S1 AKT2 AKT3 AKTIP ALB ALDOA ALKBH3 ALOX15B ALOX5 AMD1 AMFR AMOT AMOTL1 AMOTL2 ANG ANGPT1 ANGPT2 ANGPT4 ANGPTL3 ANGPTL4 ANGPTL6 ANKFY1 ANKRD2 ANKRD36B ANLN ANPEP ANXA1 ANXA2 ANXA3 AOC3 APC APELA APEX1 APLN APLNR APOD APOH APOLD1 APP AQP1 AR ARF1 ARHGAP18 ARHGAP22 ARHGAP24 ARHGAP5 ARHGDIB ARHGEF17 ARHGEF2 ARID1A ARL6IP5 ARPC2 ARPC3 ASAH1 ASH2L ASS1 ATAD2 ATF2 ATF3 ATF5 ATG14 ATG4A ATIC ATM ATOH8 ATOX1 ATP2B4 ATP5F1B ATP5IF1 ATR ATXN2 AURKA B2M B3GAT1 B3GLCT B4GALT1 BACH1 BAG3 BAIAP2 BAIAP2L1 BAIAP2L2 BANP BBC3 BCAR1 BCAS3 BCL2 BCL6 BCL9 BCLAF1 BECN1 BHMT BIRC2 BIRC5 BIRC6 BLZF1 BMP4 BMPER BMPR1B BNIP3L BOP1 BRCA1 BRD4 BSG BTG1 BTRC C11orf58 C1D C1GALT1 C3 C3AR1 C5 C5AR1 C8B CA12 CACNA2D2 CADM1 CADM4 CALCRL CALD1 CALR CAMP CANX CAPN2 CAPZB CARD10 CASP7 CASP8 CASR CAV1 CAV2 CAV3 CAVIN1 CBS CBX3 CCBE1 CCDC134 CCL11 CCL2 CCL24 CCM2 CCN1 CCN2 CCN3 CCN6 CCNA1 CCNB1 CCND1 CCNE1 CCNE2 CCNG1 CCNG2 CCR2 CCR3 CCR8 CCS CCT2 CCT4 CCT6A CCT7 CD14 CD151 CD160 CD276 CD2AP CD34 CD40 CD40LG CD47 CD55 CD81 CDA CDC34 CDC42EP2 CDC42EP4 CDC50A CDC6 CDCA5 CDCA7 CDH11 CDH12 CDH13 CDH5 CDK1 CDK2 CDK20 CDK2AP1 CDKN2A CDKN2B CDKN3 CEACAM1 CEBPD CEL CELA1 CEMIP2 CEP41 CEP55 CEPT1 CERS2 CGNL1 CHEK1 CHEK2 CHI3L1 CHRNA7 CIB1 CIDEC CKS1B CLCA2 CLCF1 CLCN4 CLDN11 CLDN4 CLDN5 CLEC14A CLIC4 CLOCK CMA1 CMC2 CNMD CNOT2 CNPY2 COL15A1 COL18A1 COL22A1 COL4A1 COL4A2 COL4A3 COL4A5 COL6A2 COL8A1 COL8A2 COL9A3 COPS3 COPS8 COX4I2 CP CPEB1 CPEB4 CPM CPQ CPS1 CRBN CREB1 CREB3L1 CREB3L4 CREG1 CRIM1 CRIP2 CRIPT CRIPTO CRYAB CSNK1G1 CSNK2A1 CSNK2A2 CSNK2B CSPG4 CTLA4 CTNNA1 CTNNAL1 CTNNB1 CTSC CTSG CTSH CUL1 CUL4A CUL5 CX3CL1 CX3CR1 CXADR CXCL1 CXCL10 CXCL13 CXCL14 CXCL17 CXCL5 CXCL6 CXCL8 CXCR2 CXCR3 CXCR4 CYBB CYCS CYLD CYP1A2 CYP1B1 CYP26B1 CYP2B6 CYP2C19 CYP2C8 CYP2C9 CYP2D6 CYP3A4 CYP3A5 CYSLTR1 CYTH2 DAB2IP DACH1 DAG1 DAXX DCN DCTN1 DCUN1D1 DDA1 DDAH1 DDX1 DDX10 DDX3X DDX47 DEGS1 DEPDC1 DEPTOR DESI2 DHFR DHX36 DLC1 DLG3 DLG4 DLL1 DLL4 DMD DMP1 DNAH8 DNAJA1 DNAJA2 DNAJA3 DNAJA4 DNAJB11 DNAJB4 DNAJB9 DNAJC10 DNM1L DNM3 DNMT3A DNPH1 DOCK1 DPP8 DPP9 DROSHA DSE DUSP19 DUSP5 DYNC1H1 DYNC1I1 DYNC1I2 DYNC1LI1 DYNC2H1 DYRK2 DYSF E2F2 E2F7 E2F8 EBAG9 ECHS1 ECM1 ECSCR ECT2 EDF1 EDIL3 EDN1 EDN2 EDNRA EEF1B2 EEF2 EFNA1 EFNA3 EFNB2 EGF EGFL7 EGLN1 EGLN2 EGLN3 EGR3 EHMT2 EIF2AK3 EIF3E EIF3I EIF3K EIF4A3 EIF4EBP1 EIF5A ELAVL1 ELF2 ELK3 ELMO1 ELN ELOB ELOC EMC10 EMCN EMILIN1 EMILIN2 EMP2 ENAH ENG ENO1 ENPEP ENPP2 EPAS1 EPGN EPHA1 EPHA2 EPHB1 EPHB2 EPHB3 EPHB4 EPN1 EPN2 EPOR ERAP1 ERBB2 ERC2 ERCC2 EREG ERN1 ERRFI1 ESM1 ESPL1 ETS1 ETV6 EXO1 EZH2 F2 F3 FAIM FAM3A FAP FASLG FASTKD3 FAU FBXO11 FBXO42 FBXW7 FDPS FGB FGF1 FGF10 FGF18 FGF2 FGF6 FGF8 FGF9 FGFBP1 FGFR2 FGFRL1 FGG FH FIBP FIP1L1 FIS1 FKBPL FLNA FLT1 FLT4 FLVCR1 FMNL3 FN1 FOLH1 FOS FOXC1 FOXC2 FOXD3 FOXF1 FOXJ2 FOXM1 FOXO1 FOXO3 FOXO4 FOXP2 FOXQ1 FRS2 FSCN1 FUT1 FUT7 FUT9 FZD1 FZD4 FZD5 FZD8 G6PC3 GAB1 GABARAP GADD45A GAL GALK1 GALNS GALR1 GALR2 GANAB GAS6 GATA2 GATA4 GATA6 GATM GBE1 GBX2 GCG GCH1 GCM1 GDE1 GDF2 GHRL GHSR GJA5 GJB2 GLMN GLO1 GLRX GLUL GMFG GNA13 GNB1 GNB3 GNL3 GOLPH3 GPD1 GPLD1 GPNMB GPR15 GPR151 GPR4 GPR55 GPX1 GPX2 GRB2 GREM1 GRN GSS GSTO1 GTF2I GTF2IRD1 H2BC5 H3-3A H3C10 H3C4 H4C12 H4C5 HAND1 HAND2 HBB HDAC1 HDAC10 HDAC3 HDAC5 HDAC6 HDAC7 HDAC9 HEG1 HERC2 HEXIM1 HEY1 HGF HGS HHEX HHIP HIF1A HIF3A HIPK1 HIPK2 HIPK3 HK2 HLA-A HLA-B HLA-G HMGA2 HMOX1 HNF1A HNRNPC HNRNPDL HNRNPK HOPX HOXA3 HOXA5 HOXA7 HOXB13 HOXB3 HOXB9 HPSE HRG HRNR HS3ST3B1 HS6ST1 HSD11B1 HSF1 HSP90AA1 HSP90B1 HSPA14 HSPA1A HSPA1B HSPA4 HSPA8 HSPB1 HSPB6 HSPD1 HSPG2 HTATIP2 HYAL1 HYAL2 IAPP ID1 IGBP1 IGF1R IGF2BP1 IGFBP5 IHH IKBKE IKBKG IL10 IL12A IL12B IL17F IL18 IL1A IL1B IL1R1 IL2 IL6 ILF3 ILK IMMT IMPG1 ING1 ING2 ING4 INKA2 INPP4B INSR IPO7 ISL1 ISM1 ITGA1 ITGA2B ITGA5 ITGAV ITGAX ITGB1 ITGB1BP1 ITGB3 ITGB8 ITIH4 IVNS1ABP JAG1 JAK1 JAK2 JAM3 JCAD JMJD6 JMJD8 JUN JUNB JUND JUP KAT5 KCNH1 KCNK9 KCTD10 KDM2A KDM2B KDM3A KDM5A KDM5D KDM6A KDR KIF13B KIF14 KIF2C KLF2 KLF4 KLF5 KLF6 KLF8 KLK3 KLRK1 KMT2C KMT2D KRAS KRIT1 KRT1 KRT7 L1CAM LAMC1 LAMTOR5 LAP3 LAPTM4B LARP6 LATS1 LBX1 LCP1 LEF1 LEP LEPR LETM1 LIAS LIMA1 LIMK2 LIMS1 LIN28A LIN28B LIPE LIPH LMAN1 LMAN2 LMO4 LONP1 LOXL2 LPIN1 LRG1 LRP12 LRP6 LRRK2 LTF LTV1 LUC7L3 LUM MACC1 MACIR MAG MAGI1 MAGI3 MANF MAP1LC3A MAP2K2 MAP2K5 MAP2K6 MAP3K3 MAP3K5 MAPK1 MAPK14 MAPK7 MAPKAPK3 MAPT MARCKS MAZ MBD3 MBNL2 MCAM MCF2 MCM2 MCM7 MCPH1 MCRS1 MCTS1 MCU MCUB MDK MDM2 MECP2 MED1 MED28 MEF2B MEGF10 MEIS1 MEOX2 MET METAP2 METTL1 METTL14 METTL3 MFGE8 MIA3 MIB1 MICAL2 MICALL1 MID1 MID1IP1 MINAR1 MKNK1 MMP14 MMP16 MMP19 MMP2 MMP23B MMP3 MMRN2 MOV10 MPDZ MPHOSPH6 MPIG6B MPST MRPL28 MRPL32 MRPS30 MRTFA MSI1 MSR1 MSTN MT-ND2 MT-ND6 MT2A MTA2 MTDH MVP MXI1 MYBBP1A MYDGF MYH9 MYL9 MYO10 MYOF MYSM1 NAA10 NAA15 NACC1 NAE1 NAXE NBN NBPF14 NCALD NCAN NDNF NDRG2 NDRG3 NECTIN4 NEIL1 NEK2 NEU1 NF1 NFATC4 NFE2L2 NFKB1 NFKBIA NGFR NIBAN2 NINJ1 NKRF NLGN1 NLGN3 NOB1 NOD1 NODAL NOP2 NOS1 NOS3 NOTCH1 NOTCH2 NOTCH3 NOTCH4 NOVA2 NOX1 NOX5 NPC1 NPM1 NPPB NPPC NPR1 NPR2 NPTN NR1H2 NR1H4 NR2E1 NR4A1 NR4A2 NR4A3 NRARP NRAS NRBF2 NRCAM NRG1 NRN1 NRP1 NRP2 NRXN1 NSD1 NSD2 NSF NT5DC2 NUCLEOLIN NUS1 OGT OLFM4 OLFML3 OLR1 OPA1 OPRL1 OPTN OR10J5 ORAI1 OSR1 OTULIN OVOL2 OXSR1 OXT OXTR P2RY1 P2RY12 P3H1 PA2G4 PAG1 PAIP1 PAK4 PANK2 PAPPA PAQR3 PARP16 PARVA PARVB PATJ PAWR PAX3 PAX7 PBX1 PCDH1 PCDH11Y PCK1 PCNA PCNP PDCD10 PDCD4 PDCD6 PDCL PDCL3 PDE3B PDE5A PDGFA PDGFRA PDGFRB PDHA1 PDK1 PDLIM5 PDLIM7 PDPK1 PDSS2 PEBP1 PER1 PER2 PES1 PF4 PFDN1 PFDN5 PFKP PFN2 PGF PGK1 PHB2 PHTF2 PI4K2B PI4KB PIAS4 PICALM PIK3C2A PIK3C3 PIK3CA PIK3CB PIK3CD PIK3CG PIK3R3 PIK3R6 PIN1 PINK1 PKM PKNOX1 PLA2G12A PLAU PLAUR PLCB4 PLCD3 PLCG1 PLEC PLEK PLG PLK1 PLK2 PLK3 PLOD2 PLOD3 PLPP1 PLXDC1 PLXDC2 PLXNB1 PLXNC1 PLXND1 PML PNP POFUT1 POLR1H PON2 PPA1 PPARG PPARGC1B PPIB PPIG PPM1B PPP1CB PPP1R12A PPP1R13L PPP1R16B PPP2R1B PPP2R2A PPP3CA PPP3CB PPP3R1 PPP4R3A PRCP PRDX1 PRDX2 PRDX5 PRG2 PRKAA1 PRKAB1 PRKCA PRKCB PRKD1 PRKD2 PRKDC PRKRA PRKX PRL PRMT6 PROK1 PROK2 PRPF8 PRSS1 PRSS2 PRSS23 PRSS3 PSEN1 PSMB5 PSMC2 PSMC4 PSMC5 PSMC6 PSMD10 PSMD4 PTBP1 PTCH1 PTEN PTGER2 PTGES PTGIS PTGS2 PTK2 PTK2B PTPA PTPN11 PTPN12 PTPN23 PTPRB PTPRD PTPRM PTRH2 PTX3 PUF60 PXDN PYY QKI RAB15 RAB25 RAB33B RAB3D RACGAP1 RACK1 RAD51 RALYL RAMP1 RAMP2 RAMP3 RANBP1 RANBP9 RAP2B RAPGEF3 RAPGEF4 RARG RASA2 RASD1 RASD2 RASGRP1 RASIP1 RASSF1 RB1 RB1CC1 RBM15 RBM38 RBMX RBPJ RCAN2 RECK REEP2 RELA REN RET RGCC RHBDF1 RHEB RHOA RHOB RHOBTB2 RHOC RHOJ RIF1 RIOX2 RLN2 RNASE1 RNASEH2B RNASET2 RNF121 RNF123 RNF213 RNF31 RNF41 RNH1 RNPEP ROBO1 ROBO4 ROCK1 ROCK2 RORA RPL10A RPL11 RPL12 RPL13 RPL14 RPL18A RPL19 RPL21 RPL22 RPL23 RPL23A RPL27 RPL27A RPL29 RPL30 RPL31 RPL35 RPL35A RPL4 RPL5 RPL7A RPL8 RPL9 RPLP0 RPS10 RPS11 RPS13 RPS14 RPS15A RPS16 RPS17 RPS18 RPS19 RPS2 RPS20 RPS24 RPS25 RPS27 RPS27A RPS27L RPS3 RPS3A RPS4X RPS5 RPS6 RPS6KB1 RPS7 RPSA RRAS RSF1 RSPO1 RSPO3 RTN4 RUNX1 RUVBL2 RXFP1 RXFP2 RXRA RYBP S100A1 S100A16 S100A6 S100A7 S1PR1 SAFB2 SAGE1 SALL1 SAP18 SARS1 SART1 SASH1 SAT1 SAT2 SCAF1 SCARB2 SCG2 SCUBE1 SCUBE2 SCYL1 SDC4 SDHC SEC23IP SELE SEMA3C SEMA3E SEMA4A SEMA5A SEMA6A SENP1 SEPTIN6 SEPTIN7 SEPTIN9 SERBP1 SERPINA1 SERPINE1 SERPINE2 SERPINF1 SETD2 SETD7 SETDB1 SEZ6L2 SFRP1 SFRP2 SGPP1 SH2D2A SH3BP1 SHB SHC1 SHCBP1 SHH SIAH1 SIAH2 SIDT2 SIGMAR1 SINHCAF SIRT1 SIRT6 SKP1 SKP2 SLC12A2 SLC12A6 SLC16A3 SLC17A5 SLC20A1 SLC25A28 SLC26A4 SLC29A1 SLC2A10 SLC39A12 SLC4A4 SLC52A3 SLC5A2 SLC6A4 SLIT2 SLIT3 SMAD1 SMAD4 SMAD6 SMAD7 SMC3 SMN1 SMOC2 SMPD1 SMPX SMU1 SMYD1 SNCA SNRNP70 SNTB1 SOAT1 SOD1 SOD2 SOX11 SOX17 SOX18 SOX6 SOX7 SP1 SP100 SPAM1 SPARC SPATA13 SPDEF SPHK1 SPINK5 SPOCK3 SPON1 SPON2 SPRED1 SPRY2 SQSTM1 SREBF1 SRF SRI SRPK2 SRPX2 SRSF1 SRSF2 ST6GALNAC2 STAB1 STAB2 STARD13 STAT1 STAT3 STIM1 STK26 STK38 STK4 STOML2 STUB1 STX3 STX6 SUFU SULF1 SVIL SYK SYNJ2BP TAFA5 TALDO1 TARDBP TAT TAX1BP3 TBC1D10A TBC1D10B TBCA TBK1 TBL1XR1 TBP TBX1 TBX2 TBX20 TBX3 TBX4 TBXA2R TCF21 TCF7L2 TCIM TDP2 TDRD3 TEAD4 TEK TERT TFCP2L1 TFF3 TG TGFA TGFB1 TGFB2 TGFBI TGFBR1 TGFBR2 TH THAP1 THBD THBS1 THBS2 THBS4 THSD4 THSD7A THY1 TIE1 TIPE2 TJP1 TJP2 TK1 TKT TLR3 TMEM100 TMIGD2 TMPRSS2 TMSB10 TMSB4X TNF TNFAIP2 TNFAIP3 TNFAIP8 TNFRSF11B TNFRSF12A TNFSF12 TNIK TNKS2 TNMD TNN TNNI3 TNS3 TNS4 TOP1 TOP3A TP53 TP53BP1 TPBG TPI1 TPM1 TPO TRAF4 TRAF6 TREX1 TRIM37 TRPV1 TRRAP TSC1 TSHR TSKU TSPAN12 TTF2 TUBB TUBG1 TUSC2 TWIST1 TXNIP TYMP TYMS UBE2D1 UBE2D3 UBE2I UBE2V1 UBP1 UBR5 UCP2 UGDH UHRF1 UNC5B UNC5C USF1 USF2 USP15 USP28 USP39 USP44 UTP14A VASH1 VASH2 VASN VAV2 VAV3 VBP1 VCL VCP VDR VEGFA VEGFB VEGFC VEGFD VEZF1 VIM VSTM4 WARS1 WARS2 WASF2 WNK1 WNK2 WNT11 WNT4 WNT5A WNT7A WRAP53 WRN WWOX WWP1 WWTR1 XBP1 XPO1 XRCC5 YAP1 YARS2 YJEFN3 YTHDF3 YWHAZ ZBTB10 ZC3H12A ZFHX3 ZFP36L2 ZFP91 ZG16B ZMIZ1 ZMPSTE24 ZNF304 ZNF408 ZNF410 ZYX
Column: ao4c03034_si_002.xlsx-Table_S5-Table_S5_A_total_of_1550_angiogenesis-related_genes_obtained_from_AMIGO

Genes (216): ABCC8 ACKR3 ACP5 ACVR1 ADGRA3 ADGRG1 AKT2 AMOTL2 ANGPT1 ANGPT4 ANPEP ARHGEF17 ATAD2 ATF5 ATR BHMT BMPR1B BSG C1D C1GALT1 CACNA2D2 CADM1 CARD10 CCNE2 CCNG2 CD40LG CD47 CDK2 CDK20 CDKN2A CDKN2B CEL CELA1 CEP41 CGNL1 CIB1 CLCF1 CLCN4 COL15A1 COL22A1 COL4A5 COPS8 COX4I2 CP CPEB1 CPM CRBN CREB1 CRIPT CSNK2B CYCS CYP26B1 DCUN1D1 DDX47 DEGS1 DEPDC1 DLC1 DMP1 DNAJB11 DNM1L DNMT3A DPP9 DYNC1I1 EBAG9 ECM1 EEF2 EGLN2 ELN ENG EPHB1 EPHB2 ERBB2 ERCC2 FASTKD3 FGF18 FN1 FOXO3 FUT7 G6PC3 GAS6 GBE1 GLMN GLRX GPLD1 GTF2IRD1 H3-3A HDAC6 HDAC7 HGS HIF3A HLA-A HSPA14 HYAL1 ID1 IHH IMMT ITGB1BP1 ITGB8 KCNK9 KDM3A KDM5A KIF13B KIF14 KIF2C KLF8 KRT7 L1CAM LEF1 LPIN1 MACC1 MACIR MAGI3 MAP2K2 MAPT MCF2 MCM7 MDM2 MECP2 MKNK1 MOV10 MPST MRPS30 MYDGF MYSM1 NOTCH2 NPPB NPR1 NRAS NRCAM NRXN1 OGT OPA1 OTULIN PAIP1 PCNP PDGFRA PDHA1 PDK1 PDLIM7 PFN2 PGF PIAS4 PLCD3 POFUT1 PPIB PPIG PPP1R16B PPP2R1B PPP3R1 PRKAB1 PRKRA PRMT6 PRSS1 PSMB5 PTGER2 PTK2 PTPA PXDN RARG RB1CC1 REEP2 RIF1 RIOX2 RNASET2 RNF213 RNH1 ROCK2 RPL7A RPLP0 RPS2 RPS27L RPS4X RPS6 RSF1 SASH1 SAT1 SAT2 SCG2 SDC4 SENP1 SERPINF1 SHCBP1 SIRT6 SLC12A2 SLC5A2 SOX11 SOX6 SP100 SPDEF SPON2 SPRY2 SREBF1 STAB2 STK38 STK4 SVIL TBL1XR1 TBP TDP2 TGFBI TMIGD2 TNFRSF12A TNFSF12 TRAF4 TRRAP TSHR TTF2 TUBG1 USP39 VIM WNT7A XPO1 XRCC5 YTHDF3 YWHAZ ZMPSTE24
Column: ao4c03034_si_002.xlsx-Table_S6-Table_S6_217_prognostic_angiogenesis-related_genes_obtained_by_univariate_Cox_regression_analysis

Genes (73): ACP5 ADGRG1 AKT2 ANPEP ARHGEF17 ATAD2 ATF5 BMPR1B CADM1 CDKN2A CDKN2B CIB1 COL15A1 COL4A5 CP CPM CRBN DDX47 DEPDC1 DLC1 EEF2 EGLN2 ELN EPHB2 ERBB2 FGF18 FN1 GAS6 H3-3A HDAC6 HDAC7 HGS HIF3A HLA-A HYAL1 IHH ITGB1BP1 ITGB8 KIF13B KIF14 KIF2C KLF8 KRT7 LEF1 LPIN1 MACC1 MACIR MECP2 MKNK1 MYDGF NPR1 NRAS NRCAM OGT PDGFRA PDLIM7 PRMT6 PRSS1 PSMB5 RPS27L SAT1 SDC4 SERPINF1 SHCBP1 SP100 SPDEF SPON2 SVIL TNFRSF12A TNFSF12 TRAF4 TUBG1 WNT7A
Column: ao4c03034_si_002.xlsx-Table_S7-Table_S7_73_prognostic_angiogenesis-related_DEGs_of_UCEC

Paper: PMC11190931
